Paper: PMC11752985
Gene lists read by software from the paper's tables and supplementary files (Rummagene). Names were converted to human gene symbols, whatever the organism studied; row order is not kept.

Column: MDS-40-7.nxml-TABLE_1-Gene
Genes (44): DNAJC6 EIF2AK2 VPS41 VAC14 CLTC NPC1 VPS35 VPS11 AIMP1 PRKRA VPS16 KARS1 HEXA TARS2 PINK1 GLB1 LARS2 TPP1 THAP1 EARS2 WARS2 PARS2 SQSTM1 EIF4A2 PRKN SYNJ1 AARS2 CARS2 FUCA1 EPRS1 WDR45 TECPR2 IRF2BPL ATP13A2 GBA1 ATF4 ARSA SPG11 EIF2B5 VPS13D TOR1A AARS1 FARS2 GALC
